Paper: PMC10772457 (part 5 of 14)
Source: Rummagene, which extracts columns of genes from supplementary tables. Genes are given as human symbols even where the study used another organism, and not in the table's order.

Column: mmc2.xlsx-SAVIdataset_Bcells-B_cells
Genes (1260): ABCA1, ABCG1, ABHD14B, ACAP1, ACOT9, ACSL3, ACSM3, ACTB, ACTG1, ADAM17, ADAR, ADD1, ADD3, ADK, ADNP2, ADPGK, AEN, AFF1, AFF3, AFF4, AGFG1, AGO2, AGPAT5, AHI1, AHNAK, AIM2, AKAP13, AKT2, ALOX5AP, ANAPC16, ANKAR, ANKRD11, ANKRD12, ANKRD44, ANKRD49, ANP32B, ANXA11, ANXA2, ANXA2R, ANXA4, ANXA6, AP1G1, AP1S2, AP1S3, AP2M1, APBB1IP, APOBEC3C, APOL3, APOL6, APRT, ARAP2, AREG, ARF6, ARFGEF2, ARHGAP15, ARHGAP24, ARHGAP30, ARHGAP45, ARHGDIB, ARHGEF3, ARID1B, ARID4B, ARID5A, ARIH1, ARK2N, ARL4C, ARL6IP5, ARPC1B, ARPC3, ARPC4, ARPP19, ASAH1, ASXL1, ATAD2B, ATF7IP, ATG3, ATM, ATP11B, ATP2B1, ATP5F1A, ATP5F1D, ATP5F1E, ATP5IF1, ATP5MC1, ATP5MC2, ATP5MC3, ATP5MJ, ATP5MK, ATP5PO, ATP6V0B, ATP6V0E1, ATP6V1G1, ATP8A1, ATR, ATRX, ATXN7, ATXN7L3B, AZI2, B3GNT2, B4GALT1, BACH1, BAG1, BANK1, BARD1, BASP1, BAZ1A, BAZ2A, BCAS2, BCAS4, BCL11A, BCL2, BCL2A1, BCL2L11, BCL7A, BCLAF1, BIN1, BIN2, BIRC2, BIRC3, BLK, BLOC1S1, BLZF1, BOD1L1, BPTF, BRAF, BRCA2, BRD4, BRK1, BRWD3, BST2, BTAF1, BTG1, BTG3, BTK, BTN3A2, C11orf58, C16orf54, C1GALT1, C1orf162, C1orf56, C6orf62, CACNA1A, CALCOCO2, CALHM6, CAP1, CAPG, CAPZB, CASP10, CAST, CASZ1, CAT, CBLB, CCDC32, CCDC6, CCDC71L, CCDC82, CCDC93, CCL3, CCL3L1, CCL4, CCL5, CCM2, CCNDBP1, CCNG2, CCNK, CCNL1, CCNT2, CCR7, CCT3, CCZ1, CD164, CD19, CD22, CD27, CD2AP, CD37, CD38, CD52, CD53, CD63, CD69, CD72, CD74, CD79A, CD79B, CD81, CD82, CD83, CD99, CDC27, CDC42SE1, CDC42SE2, CDC73, CDK11A, CDK12, CDK13, CDK17, CDV3, CEBPZ, CELF2, CENPC, CEP95, CERS6, CFL1, CFL2, CFLAR, CHCHD10, CHD1, CHD2, CHD6, CHLSN, CHMP1B, CHST12, CHSY1, CIAO2A, CIITA, CIMAP1B, CIRSR, CKLF, CLEC2B, CLEC2D, CLINT1, CLK1, CLMB, CMPK1, CMPK2, CMTR1, CNN2, CNOT1, CNOT4, CNOT6L, CNP, CNPY3, COMMD2, COMMD6, COPA, CORO1A, COTL1, COX4I1, COX5A, COX6B1, COX7C, CPNE1, CREBBP, CREBRF, CREM, CRIP1, CSDE1, CSK, CSNK1D, CSNK1G3, CSNK2B, CSTB, CTDSP1, CTDSPL2, CTPS1, CTSH, CTSS, CTSZ, CUL2, CUL3, CUTA, CXCL10, CXCR5, CXXC5, CYB561A3, CYBA, CYBB, CYLD, CYTIP, DAD1, DAPP1, DBF4, DBI, DBNL, DCP1A, DDI2, DDT, DDX17, DDX18, DDX21, DDX24, DDX27, DDX3Y, DDX60L, DEK, DENND11, DENND3, DENND4A, DERL1, DHX36, DHX58, DHX9, DIP2B, DMTF1, DMXL1, DNAJA1, DNAJB1, DNAJB6, DNAJB9, DNAJC21, DNAJC7, DNM1L, DPY30, DRAM2, DRAP1, DTX3L, DUSP1, DUSP2, DUSP5, DYNC1LI2, DYNLL1, DYNLT1, DYRK1A, EAF2, ECE1, ECH1, ECPAS, EDF1, EEF1A1, EEF1G, EEF2, EFR3A, EHD4, EIF1AY, EIF1B, EIF2AK2, EIF2S3, EIF3A, EIF3D, EIF3E, EIF3L, EIF4B, EIF5, ELF1, ELK4, ELL2, ELMO1, EML4, ENDOD1, ENY2, EPC1, EPSTI1, ERMN, ERO1B, ERP29, ETFB, ETV6, EVI2B, EVL, EXOSC9, EZH2, EZR, FAM107B, FAM120AOS, FAM133B, FAM53B, FAM76B, FAM91A1, FAS, FBXO6, FBXO7, FCER2, FCGR2B, FCMR, FCRL1, FCRL2, FCRL3, FCRLA, FGR, FKBP1A, FKBP8, FLI1, FLNA, FMR1, FNBP4, FOS, FOSB, FOXP1, FTH1, FTL, FUS, FYTTD1, GABARAP, GABARAPL2, GABPB1, GADD45B, GAK, GALNT2, GALNT3, GAPDH, GAPT, GBP1, GBP2, GBP4, GBP5, GCC2, GDI2, GEN1, GGNBP2, GKAP1, GLIPR1, GLS, GMFB, GMFG, GNA12, GNA13, GNAI2, GNAS, GNB2, GNB4, GNG2, GNG7, GNLY, GNPTAB, GOLGA4, GOLGB1, GOSR1, GPBP1, GPR18, GPR183, GPSM3, GRIPAP1, GRK3, GRK5, GRK6, GSTP1, GTPBP4, H1-10, H1-2, H1-3, H1-4, H2AC20, H2AZ1, H3-3A, HADHA, HAPLN3, HAUS3, HCLS1, HCST, HDAC1, HEBP2, HECTD1, HELB, HELZ2, HERC5, HERC6, HERPUD1, HES1, HHEX, HIF1A, HIP1R, HIVEP1, HLA-C, HLA-DMA, HLA-DMB, HLA-DOA, HLA-DOB, HLA-DPA1, HLA-DPB1, HLA-DQA1, HLA-DQA2, HLA-DQB1, HLA-DRA, HLA-DRB1, HLA-E, HMGB2, HMGN2, HMGN3, HNRNPA0, HNRNPA3, HNRNPDL, HNRNPH3, HNRNPUL1, HOOK3, HSD17B11, HSH2D, HSP90AA1, HSP90AB1, HSP90B1, HSPA8, HSPB1, HVCN1, HYCC2, ICAM3, ICE1, ICOSLG, ID3, IDI1, IER5, IFI16, IFI30, IFI35, IFI44, IFI44L, IFI6, IFIH1, IFIT1, IFIT2, IFIT3, IFIT5, IFITM1, IFITM3, IFNB1, IFNGR1, IGFLR1, IKZF1, IKZF3, IL15RA, IL16, IL2RG, IL32, IL4R, IL6ST, ILF3, IMP3, INO80, INO80D, INTS6, IQSEC1, IREB2, IRF1, IRF2BP2, IRF4, IRF7, IRF8, IRF9, IRS2, ISCU, ISG15, ISG20, ITGA4, ITGB1, ITGB2, ITPR1, ITSN2, IVNS1ABP, JARID2, JCHAIN, JMJD1C, JMY, JOSD1, JUNB, JUND, JUP, KAT6A, KAT6B, KBTBD2, KDM2A, KDM5A, KDM6B, KIAA0040, KIF20B, KLF13, KLF2, KLF6, KLF9, KLHL24, KMT2C, KMT2E, KPNA4, KRAS, KRR1, KRTCAP2, KTN1, LACTB, LAMTOR4, LAP3, LAPTM5, LAT2, LBH, LCOR, LCP1, LDHB, LDLRAD4, LGALS1, LGALS9, LITAF, LNPEP, LRRFIP1, LSM10, LSP1, LST1, LTA4H, LTB, LUC7L2, LY6E, LY86, LY9, LYL1, LYN, LYZ, MAF1, MAN1A1, MANBA, MAP3K2, MAPK8, MARCHF1, MARCHF6, MARCHF9, MARCKS, MARCKSL1, MASTL, MBD4, MCL1, MCUB, MEAF6, MECP2, MED10, MED13, MED13L, MEF2A, MEF2C, METTL8, MEX3C, MGAT4A, MGST3, MIA3, MIER1, MIF, MKNK2, MLLT6, MMD, MNDA, MOB1A, MORC3, MRPL52, MRPS34, MS4A1, MSI2, MSL3, MSN, MT-ATP6, MT-ATP8, MT-CO1, MT-CYB, MT-ND3, MT-ND4, MT-ND4L, MTCH1, MTMR6, MTSS1, MX1, MX2, MYBL2, MYD88, MYL12A, MYL6, MYO1C, MYO1F, MYO1G, MYSM1, N4BP1, N4BP2L2, NAA25, NAA38, NABP1, NAMPT, NAPA, NARF, NASP, NBN, NCF1, NCOA3, NDUFA11, NDUFA3, NDUFA9, NDUFB1, NDUFB10, NDUFB11, NDUFB2, NDUFB5, NDUFS5, NEDD8, NEIL1, NFAT5, NFKB1, NFKB2, NFKBIE, NFKBIZ, NFX1, NIBAN3, NIPA2, NIPBL, NKG7, NLRC5, NME2, NMI, NOP58, NPIPB5, NPM1, NR3C1, NR4A1, NR4A2, NRBF2, NRIP1, NRROS, NSF, NSRP1, NT5C3A, NUB1, NUCKS1, NUCLEOLIN, NUP153, NUP54, NUP58, NUP98, OAS1, OAS2, OAS3, OASL, OAZ1, ODF2L, OGFR, OSBPL10, OST4, OSTF1, OTUD4, P2RY8, PABPC1, PAFAH1B1, PAK2, PALM2AKAP2, PARP1, PARP12, PARP14, PARP15, PARP8, PARP9, PCBP1, PCDH9, PCGF5, PCM1, PCSK7, PDCD4, PDE4B, PDLIM1, PDLIM2, PELI1, PFN1, PGAP1, PGK1, PHACTR1, PHC3, PHF1, PHF11, PHF3, PHIP, PI4K2B, PIK3CA, PIK3IP1, PIKFYVE, PILRB, PIM3, PIP4K2A, PKIG, PKM, PKN2, PLAC8, PLEKHB2, PLEKHF2, PLEKHG1, PLEKHM2, PLEKHO1, PLP2, PLPP5, PLSCR1, PMAIP1, PMEPA1, PML, PNKD, PNOC, PNPT1, PNRC1, POLD4, POLR2L, POLR3GL, POMP, POU2AF1, POU2F1, POU2F2, PPDPF, PPIA, PPIL4, PPM1K, PPP1CA, PPP1R14A, PPP1R15A, PPP1R16B, PPP1R18, PPP2R2A, PRDM2, PRDX1, PRDX2, PRKAG2, PRKCB, PRKCE, PRKD2, PRMT1, PRMT2, PRP4K, PRPF40A, PRR13, PRRC2C, PSAP, PSIP1, PSMA2, PSMA6, PSMA7, PSMB8, PSMB9, PSMC5, PSMD11, PSME2, PTBP2, PTK2, PTPN1, PTPN2, PTPN6, PYCARD, QKI, RAB14, RAB21, RAB30, RAB3GAP1, RAB8B, RAC2, RACK1, RALGPS2, RANBP2, RANGAP1, RAP1A, RAPGEF1, RARA, RASGEF1B, RASGRP1, RASGRP2, RASGRP3, RASSF1, RB1CC1, RBBP6, RBCK1, RBM17, RBM25, RBM26, RBM27, RBM3, RBM33, RBM38, RBM39, RBM43, RBM7, RBM8A, RBX1, RC3H2, RCN2, RCSD1, REC8, REL, RELB, RERE, RESF1, REX1BD, RFTN1, RGS19, RICTOR, RIF1, RIGI, RIOK1, RIOK3, RIPK1, RIPK2, RIPOR2, RLF, RLIM, RNASEH1, RNASEK, RNASET2, RNF103, RNF126, RNF138, RNF139, RNF141, RNF149, RNF19A, RNF213, RNMT, ROCK1, RPGR, RPL10, RPL13A, RPL15, RPL21, RPL27A, RPL3, RPL31, RPL4, RPL5, RPL6, RPL7, RPLP2, RPRD1B, RPS14, RPS17, RPS20, RPS26, RPS27L, RPS3, RPS4X, RPS4Y1, RPS6, RPS6KB1, RPS8, RRAGC, RSAD2, RSRC2, RSRP1, RTCB, RTF1, RUBCN, RUNX3, RWDD1, S100A10, S100A4, S100A6, S1PR4, SAMD4A, SAMD8, SAMD9, SAMD9L, SARAF, SAT1, SATB1, SC5D, SCAF11, SCAF8, SCARB2, SCIMP, SCLT1, SCML1, SCO1, SCO2, SCPEP1, SEC61B, SECISBP2, SECISBP2L, SEL1L3, SELENOF, SELENOH, SELENOW, SELL, SEMA4B, SENP6, SEPTIN2, SEPTIN6, SERF2, SERPINB9, SETD2, SETX, SF3B1, SFPQ, SFSWAP, SFT2D2, SH3BGRL, SH3BGRL3, SH3GLB1, SHFL, SIN3A, SIPA1L1, SKAP1, SKAP2, SKIC3, SKIL, SLC25A28, SLC25A5, SLC25A6, SLC2A3, SLC37A1, SLC38A1, SLC71A1, SLC9A8, SLFN5, SMAD4, SMAD7, SMAP2, SMARCA5, SMARCB1, SMARCE1, SMCHD1, SMG1, SMG7, SMIM14, SMIM7, SMNDC1, SMU1, SNRNP200, SNRNP25, SNRPA1, SNRPB, SNRPD2, SNRPN, SNX10, SNX2, SNX22, SNX3, SNX6, SNX8, SNX9, SOCS1, SOD1, SON, SP100, SP110, SPATS2L, SPCS2, SPI1, SPIB, SPPL2A, SQLE, SREBF1, SREK1, SREK1IP1, SRFBP1, SRGN, SRP54, SRPRA, SRRM1, SRRM2, SRSF10, SRSF11, SRSF2, SRSF4, SSBP4, SSR2, ST13, STAG2, STAP1, STAT1, STAT2, STAT3, STAT4, STAU1, STIM2, STK17A, STK24, STK4, STRBP, STUB1, STX7, SUB1, SUCO, SUMO2, SUN2, SWAP70, SYK, SYNCRIP, SYNE3, SYNJ2, SYPL1, SYTL1, TACC1, TAF1D, TAGLN2, TALDO1, TAMALIN, TAP1, TAP2, TAPBP, TAPT1, TASOR2, TBC1D1, TBC1D10C, TBC1D15, TBCA, TBCB, TCAF2, TCERG1, TCF25, TCF4, TCL1A, TCOF1, TCP11L2, TDRD7, TENT2, TENT4A, TENT5A, TET2, TFG, TGFB1, TGIF1, THEMIS2, THUMPD1, TIPARP, TIPRL, TKT, TLE1, TLE4, TLE5, TLK2, TLN1, TLR10, TLR7, TMA7, TMBIM4, TMC6, TMEM123, TMEM14B, TMEM154, TMEM156, TMEM230, TMEM256, TMEM59, TMEM63B, TMEM87A, TMSB10, TMSB4X, TMT1A, TNFAIP3, TNFRSF13B, TNFRSF1B, TNFSF10, TNKS2, TNRC6B, TOMM7, TOP1, TOPORS, TOR3A, TP53BP2, TPD52, TPI1, TRA2A, TRA2B, TRABD, TRAF3IP3, TRAF5, TRAFD1, TRANK1, TRAPPC1, TRAPPC10, TRAPPC5, TRIB1, TRIM22, TRIM25, TRIM56, TRIP12, TRMT112, TRPM7, TSC22D2, TSC22D3, TSPAN33, TSPO, TSPYL2, TSTD1, TTC19, TTC7A, TTN, TUBA1A, TUBA1B, TUBA4A, TUBB, TUT4, TXNIP, TYMP, TYW5, U2SURP, UBALD2, UBC, UBE2D3, UBE2J1, UBE2L6, UBE2Z, UBE3A, UBL5, UBR4, UBR5, UBXN2A, UBXN4, UCP2, UHRF2, UPF3A, UQCR11, UQCRB, USP11, USP12, USP14, USP15, USP16, USP18, USP25, USP34, USP42, USP47, USP7, USP9X, USP9Y, USPL1, UTRN, UTY, UVRAG, VAMP2, VASP, VCPIP1, VOPP1, VPREB3, VPS13A, VPS28, VPS37B, WAC, WARS1, WBP11, WDFY1, WDR26, WDR43, WDR48, WHAMM, WIPF1, WRN, XAF1, XRN1, YAF2, YBX3, YME1L1, YPEL3, YTHDC1, YTHDC2, YWHAB, ZBP1, ZBTB10, ZBTB16, ZBTB43, ZBTB7A, ZC3H15, ZC3H7A, ZC3H7B, ZC3HAV1, ZCCHC2, ZCCHC7, ZEB1, ZEB2, ZFAND5, ZFC3H1, ZFP36, ZFP36L1, ZFP36L2, ZFP91, ZFY, ZNF107, ZNF267, ZNF281, ZNF292, ZNF326, ZNF451, ZNF639, ZNF644, ZNF652, ZNF75A, ZNF800, ZNF92, ZNFX1, ZNG1A

Column: mmc2.xlsx-SAVIdataset_Bcells-B_cells_1
Genes (1382): ABCA1, ABCG1, ABLIM1, ABRACL, ABTB1, ACADM, ACAP1, ACOT9, ACSL3, ACSM3, ACTB, ACTG1, ADAM17, ADAM28, ADAR, ADD3, ADK, AEN, AFF3, AFF4, AGFG1, AGO2, AGPAT5, AHCTF1, AHI1, AHNAK, AIDA, AKAP13, AKT2, ALOX5AP, ALYREF, AMFR, ANAPC11, ANAPC16, ANKRD11, ANKRD12, ANKRD44, ANXA11, ANXA2, ANXA2R, ANXA4, ANXA5, ANXA6, AP1G1, AP1S2, AP1S3, AP2M1, AP2S1, APBB1IP, APOBEC3C, APOL3, APOL6, APRT, ARAP2, ARF6, ARFGEF2, ARHGAP15, ARHGAP24, ARHGAP25, ARHGAP30, ARHGAP45, ARHGAP9, ARHGDIB, ARHGEF3, ARID1B, ARID4B, ARID5A, ARIH1, ARK2N, ARL4C, ARL5B, ARL6IP4, ARL6IP5, ARL8B, ARPC1B, ARPC3, ARPC4, ARPC5, ARPC5L, ARPP19, ASXL1, ATAD2B, ATG3, ATP11B, ATP13A3, ATP2B1, ATP5F1C, ATP5F1D, ATP5F1E, ATP5IF1, ATP5MC1, ATP5MC2, ATP5MC3, ATP5ME, ATP5MF, ATP5MG, ATP5MJ, ATP5MK, ATP5PD, ATP5PF, ATP6V0E1, ATP6V1G1, ATP8A1, ATR, ATRX, ATXN7, AUP1, AURKAIP1, B2M, B3GNT2, B4GALT1, BABAM1, BACH1, BAG1, BANF1, BANK1, BARD1, BASP1, BAX, BAZ1A, BAZ2A, BCAP31, BCAS4, BCL11A, BCL2, BCL2L11, BCL7A, BCOR, BIN1, BIN2, BIRC2, BIRC3, BLOC1S1, BLOC1S2, BLZF1, BOD1L1, BORCS7, BPTF, BRAF, BRCA2, BRD1, BRD2, BRD4, BRK1, BRWD3, BSG, BTAF1, BTG3, BTK, BTN3A2, C12orf75, C1GALT1, C1orf162, C1orf56, CACNA1A, CALHM6, CALM2, CALM3, CAND1, CAP1, CAPG, CAPN1, CAPZB, CARD16, CARD8, CASP10, CASP8, CAST, CASZ1, CAT, CCAR1, CCDC186, CCDC191, CCDC69, CCDC71L, CCDC82, CCDC93, CCL3, CCL3L1, CCL4, CCM2, CCND3, CCNDBP1, CCNG2, CCNL1, CCNT2, CCNY, CCPG1, CCR7, CCT3, CCZ1, CD164, CD19, CD22, CD2AP, CD37, CD38, CD52, CD53, CD72, CD74, CD79A, CD79B, CD99, CDC25B, CDC27, CDC42, CDC42SE1, CDC42SE2, CDC73, CDCA7L, CDK11A, CDK12, CDK17, CDK2AP2, CDV3, CDYL, CELF2, CENPC, CEP295, CEP95, CERS6, CFAP298, CFL1, CFL2, CFLAR, CGAS, CHD1, CHD2, CHD6, CHD8, CHLSN, CHMP1B, CHPT1, CHST12, CHSY1, CIAO2A, CIB1, CIITA, CKLF, CLINT1, CLMB, CLNS1A, CMPK1, CMPK2, CMTM7, CNDP2, CNN2, CNOT1, CNOT4, CNOT6L, CNP, CNPY3, COBLL1, COMMD2, COMMD6, COPA, CORO1A, CORO7, COTL1, COX4I1, COX5A, COX5B, COX6A1, COX6B1, COX7A2, COX7C, CPNE1, CPNE5, CREBBP, CREBRF, CREM, CRIP1, CSDE1, CSK, CSNK1A1, CSNK1D, CSNK1G2, CSNK2B, CSTB, CTDSP1, CTDSPL2, CTPS1, CTSH, CTSS, CTSZ, CUL2, CUL3, CUL5, CUTA, CXCL10, CXCR4, CXXC5, CYB561A3, CYB5A, CYBA, CYBB, CYCS, CYLD, CYRIA, CYSLTR1, CYTIP, DAD1, DAPP1, DBF4, DBI, DBNL, DCP1A, DCXR, DDAH2, DDHD1, DDI2, DDIT3, DDX18, DDX21, DDX24, DDX3Y, DDX60L, DEK, DENND11, DENND3, DENND4A, DENR, DERL1, DGUOK, DHPS, DHX15, DHX36, DHX9, DIP2B, DIS3, DMTF1, DMXL1, DNAJA1, DNAJB6, DNAJB9, DNAJC2, DNAJC21, DNM1L, DOCK8, DPY30, DRAM2, DSTN, DTX3L, DUSP1, DUSP2, DUSP22, DUT, DYNC1H1, DYNC1LI2, DYNLL1, DYNLRB1, DYNLT1, DYRK1A, EAF2, ECE1, ECH1, EDF1, EEF1B2, EEF1G, EEF2, EFR3A, EHD4, EIF1AX, EIF1AY, EIF2AK2, EIF2S3, EIF3A, EIF3B, EIF3E, EIF3L, EIF4A2, EIF4G2, EIF5, ELF1, ELK3, ELK4, ELL2, ELMO1, ELOB, EML4, ENDOD1, ENO1, ENTPD4, ENY2, EP300, EPSTI1, ERGIC3, ERMN, ERO1B, ERP29, ETFB, ETNK1, ETV6, EVI2B, EVL, EXOSC6, EXOSC9, EZR, FAM107B, FAM120AOS, FAM133B, FAM174C, FAM76B, FAM91A1, FAR1, FAS, FBRS, FBXO7, FCER2, FCGR2B, FCMR, FCRL1, FCRL2, FCRL5, FCRLA, FERMT3, FIBP, FKBP1A, FKBP8, FLI1, FMNL1, FMR1, FNBP1, FNBP4, FOS, FOSB, FOXK1, FTH1, FTL, FUS, FXYD5, FYTTD1, GABARAP, GABARAPL2, GABPB1, GAK, GALNT1, GALNT2, GALNT3, GAPDH, GAPT, GBP1, GBP2, GBP4, GBP5, GCC2, GCNT2, GDI2, GEN1, GGNBP2, GLIPR1, GLO1, GLS, GMFB, GMFG, GNA12, GNA13, GNAI2, GNAS, GNB2, GNB4, GNG2, GNG7, GNPTAB, GOLGA4, GOLGB1, GOSR1, GPBP1, GPR18, GPR183, GPSM3, GRIPAP1, GRK5, GRK6, GSTO1, GSTP1, GTF3A, GTPBP4, H1-3, H1-4, H2AC6, H2AZ2, H3-3A, H3-3B, HAPLN3, HAUS3, HBA1, HBA2, HBB, HCLS1, HDAC1, HEBP2, HECTD1, HELB, HELZ, HELZ2, HERC5, HERC6, HERPUD1, HIF1A, HIGD2A, HIP1R, HIPK2, HIVEP1, HLA-C, HLA-DMA, HLA-DMB, HLA-DOA, HLA-DOB, HLA-DPA1, HLA-DPB1, HLA-DQA1, HLA-DQA2, HLA-DRA, HLA-DRB1, HLA-DRB5, HLA-E, HMGB2, HMGN1, HMGN2, HMGN3, HMGN4, HNRNPA0, HNRNPA3, HNRNPC, HNRNPD, HNRNPDL, HNRNPH3, HNRNPUL1, HOOK3, HPCAL1, HPS1, HSD17B11, HSH2D, HSP90AA1, HSP90AB1, HSPA8, HSPB1, HVCN1, ICA1L, ICAM3, ICE1, IDI1, IER2, IFI16, IFI27L2, IFI30, IFI35, IFI44, IFIH1, IFIT1, IFIT2, IFIT3, IFIT5, IFITM2, IFNB1, IFNGR1, IFT20, IKZF1, IL15RA, IL2RG, IL4R, IL6ST, ILF3, IMPDH2, INO80D, INTS6, IQSEC1, IREB2, IRF1, IRF4, IRF7, IRF8, IRF9, ISG15, ISG20, ITGA4, ITGB2, ITGB7, ITM2B, ITM2C, ITSN2, IVNS1ABP, JARID2, JCHAIN, JMJD1C, JMY, JOSD1, JPT1, JTB, JUN, JUNB, JUND, KAT6A, KAT6B, KBTBD2, KCMF1, KDELR2, KDM5A, KDM6B, KIAA0040, KIF20B, KIF5B, KLF13, KLF6, KMT2C, KMT2E, KPNA4, KPNB1, KRAS, KRR1, KRTCAP2, LACTB, LAMTOR1, LAMTOR2, LAMTOR4, LAP3, LAPTM5, LARS1, LAT2, LBH, LCOR, LDHB, LGALS1, LGALS8, LMAN2, LNPEP, LRCH4, LRRFIP1, LSM10, LSM4, LSM7, LSP1, LST1, LTA4H, LTB, LUC7L2, LY86, LYN, M6PR, MAF1, MAN2A1, MANBA, MAP3K2, MAPK8, MAPK8IP3, MARCHF1, MARCHF6, MARCKS, MARCKSL1, MASTL, MCL1, MCUB, MEAF6, MECP2, MED13, MED13L, MED23, MED30, MEF2A, MEF2C, METTL26, MEX3C, MGST3, MIA3, MIDN, MIEN1, MIER1, MIF, MITD1, MKNK2, MLLT6, MNDA, MOB1A, MORC3, MPG, MRPL23, MRPL52, MRPL54, MRPL55, MRPS21, MRPS6, MS4A1, MSI2, MSN, MT-ATP6, MT-ATP8, MT-CO2, MT-CO3, MT-CYB, MT-ND1, MT-ND3, MT-ND4, MT-ND4L, MT-ND5, MTCH1, MTMR6, MX1, MX2, MYADM, MYC, MYCBP2, MYD88, MYL6, MYO1G, MYSM1, MZB1, N4BP1, N4BP2L2, NAA10, NAA25, NAA38, NABP1, NACA, NAMPT, NAPA, NBDY, NBN, NCF1, NCOA3, NCOR2, NDUFA1, NDUFA11, NDUFA13, NDUFA2, NDUFA3, NDUFA9, NDUFB1, NDUFB10, NDUFB2, NDUFB5, NDUFB7, NDUFB8, NDUFB9, NDUFS5, NDUFS7, NEDD8, NEIL1, NFAT5, NFKB1, NFKB2, NFKBIA, NFKBID, NFKBIE, NFKBIZ, NFX1, NGLY1, NHP2, NIBAN3, NINJ1, NIPA2, NIPBL, NKTR, NLRC5, NMI, NOP10, NOP58, NOSIP, NOTCH2, NPEPPS, NPIPB5, NR3C1, NR4A2, NRIP1, NRROS, NSF, NSMCE1, NSRP1, NT5C3A, NUB1, NUCKS1, NUCLEOLIN, NUP153, NUP54, NUP58, NUP98, OAS2, OAS3, OASL, OAZ1, ODC1, ODF2L, OGFR, OPA1, OPN3, OSBPL8, OST4, OSTF1, OTUD4, OTULIN, P2RX5, P4HB, PABPC1, PAFAH1B1, PAIP2, PAK2, PALM2AKAP2, PAPOLA, PARP1, PARP12, PARP14, PARP15, PARP8, PARP9, PARVG, PCBP1, PCDH9, PCF11, PCGF5, PCM1, PDCD4, PDCD5, PDE4B, PDIA4, PDLIM1, PDPK1, PFN1, PGAP1, PGK1, PHACTR1, PHB1, PHC3, PHF1, PHF11, PHF3, PHIP, PI4K2B, PIH1D1, PIK3CA, PIK3R1, PIKFYVE, PILRB, PIN4, PKIG, PKM, PKN2, PLAC8, PLD4, PLEKHB2, PLEKHG1, PLEKHJ1, PLEKHM2, PLEKHO1, PLP2, PLPP5, PLSCR1, PMAIP1, PMEPA1, PML, PNKD, PNOC, PNPT1, PNRC1, POLD4, POLE4, POLR2E, POLR2F, POLR2G, POLR2J, POLR2L, POLR3GL, POP5, POU2AF1, POU2F1, POU2F2, PPIB, PPIL4, PPM1A, PPM1K, PPP1CA, PPP1R10, PPP1R14A, PPP1R15A, PPP1R16B, PPP2R2A, PPP2R5C, PRDM2, PRDX1, PRDX5, PRELID1, PRKAR1A, PRKCB, PRKCE, PRKD2, PRP4K, PRPF40A, PRR13, PRRC2B, PRRC2C, PSAP, PSEN1, PSIP1, PSMA2, PSMA7, PSMB10, PSMB8, PSMC5, PSMD11, PSMD4, PSMD9, PSME1, PTBP2, PTK2, PTK2B, PTPN1, PTPN2, PTPN6, PYCARD, PYURF, QKI, RAB11A, RAB14, RAB21, RAB30, RAB3GAP2, RAB8B, RABGGTB, RAC2, RACK1, RALBP1, RALGPS2, RANBP2, RANGAP1, RAP1A, RAPGEF1, RARA, RASGEF1B, RASGRP1, RASGRP2, RASGRP3, RB1CC1, RBBP6, RBCK1, RBM17, RBM25, RBM26, RBM27, RBM3, RBM33, RBM38, RBM39, RBM43, RC3H2, RCN2, RCSD1, REC8, REL, RELB, RERE, RESF1, REX1BD, REXO1, RFTN1, RGS19, RICTOR, RIF1, RIGI, RIOK1, RIOK3, RIPK1, RIPOR2, RLF, RLIM, RNASE6, RNASEH2C, RNASEK, RNASET2, RNF103, RNF13, RNF149, RNF19A, RNF213, RNMT, ROCK1, RPAIN, RPL13A, RPL15, RPL27A, RPL30, RPL31, RPL37, RPL4, RPL41, RPL7, RPL7A, RPL8, RPN2, RPRD1B, RPS12, RPS17, RPS21, RPS27L, RPS4X, RPS4Y1, RPS6KB1, RRAGC, RSAD2, RSL24D1, RSRC2, RTCB, RUBCN, RUNX3, RWDD1, RYBP, S100A10, S100A4, S100A6, S100A8, S1PR4, SAMD4A, SAMD9, SAMD9L, SART1, SAT1, SATB1, SC5D, SCAF11, SCAF8, SCARB2, SCIMP, SCLT1, SCO1, SCO2, SCP2, SCPEP1, SDCBP, SEC62, SECISBP2, SECISBP2L, SEL1L3, SELENOF, SELENOH, SELENOO, SELL, SENP6, SEPTIN1, SEPTIN2, SEPTIN6, SEPTIN9, SERF2, SERPINB9, SESN3, SETD2, SETX, SF1, SFPQ, SFSWAP, SFT2D2, SH2B3, SH3BGRL, SH3BGRL3, SH3GLB1, SHFL, SHISA5, SHKBP1, SIK3, SIN3A, SIPA1L1, SKAP2, SKIC3, SKIL, SKP1, SLC25A28, SLC25A3, SLC25A36, SLC25A5, SLC25A6, SLC37A1, SLC38A1, SLC71A1, SLC9A8, SLFN5, SMAD4, SMAD7, SMAP2, SMARCA5, SMARCB1, SMARCE1, SMC5, SMCHD1, SMG1, SMG7, SMIM14, SMIM7, SMU1, SNAP23, SNRNP200, SNRPA, SNRPA1, SNRPD2, SNRPD3, SNRPN, SNX10, SNX17, SNX2, SNX22, SNX3, SNX8, SNX9, SOCS1, SOD1, SP100, SP3, SPAG9, SPATS2L, SPCS1, SPCS2, SPG21, SPI1, SPIB, SPPL2A, SREBF1, SREK1, SRFBP1, SRGN, SRP19, SRP54, SRPRA, SRRM1, SRRM2, SRSF10, SRSF11, SRSF4, SSBP4, SSNA1, SSU72, ST13, STAG2, STAP1, STAT1, STAT2, STAT3, STAT4, STAU1, STIM2, STK17A, STK24, STK4, STMN1, STMP1, STRAP, STRBP, STUB1, STX10, STX12, STX7, SUB1, SUCLG2, SUCO, SUMO1, SUMO2, SUN2, SUPT16H, SYK, SYNCRIP, SYNE2, SYNE3, SYPL1, SYTL1, TAF1D, TAGLN2, TALDO1, TAMALIN, TAOK3, TAP1, TAP2, TASOR2, TBC1D10C, TBC1D15, TBCA, TBCB, TBL1X, TCAF2, TCERG1, TCF25, TCF4, TCL1A, TCOF1, TCP11L2, TDRD7, TECR, TENT2, TENT4A, TENT5A, TET2, TEX264, TFG, TGFB1, THEMIS2, THRAP3, THUMPD1, TIPARP, TLE1, TLE3, TLE4, TLE5, TLK2, TLN1, TLR7, TM9SF2, TM9SF3, TMBIM4, TMC6, TMEM107, TMEM123, TMEM134, TMEM147, TMEM14B, TMEM154, TMEM160, TMEM230, TMEM243, TMEM256, TMEM258, TMEM259, TMEM59, TMEM63B, TMEM87A, TMSB10, TMSB4X, TMT1A, TNFAIP3, TNFSF10, TNKS2, TNRC6A, TNRC6B, TOMM20, TOP1, TOPORS, TOR3A, TP53BP2, TPD52, TPI1, TPT1, TRABD, TRAF3IP3, TRAFD1, TRANK1, TRAPPC1, TRAPPC10, TRAPPC5, TRAPPC6A, TRIB1, TRIM22, TRIM25, TRIM38, TRIM56, TRIP12, TRMT112, TRPM7, TRPS1, TSC22D2, TSC22D3, TSPAN13, TSPAN33, TSPO, TSTD1, TTC19, TTC7A, TTN, TUBA1A, TUBA1B, TUBB, TUFM, TUG1, TUT4, TXNIP, TYW5, TZMP1, U2SURP, UBA6, UBALD2, UBB, UBC, UBE2A, UBE2J1, UBE2V1, UBE2Z, UBE3A, UBR4, UBR5, UBXN2A, UBXN4, UCP2, UFC1, UGP2, UHRF2, UPF2, UPF3A, UQCR10, UQCR11, UQCRQ, USP10, USP11, USP14, USP15, USP16, USP18, USP24, USP25, USP28, USP3, USP34, USP42, USP47, USP7, USP9X, USP9Y, USPL1, UTRN, UTY, UVRAG, VAMP2, VAMP8, VASP, VCPIP1, VOPP1, VPREB3, VPS13A, VPS28, VPS37B, VPS4B, WAC, WARS1, WAS, WASF2, WBP2, WDFY1, WDR26, WDR43, WHAMM, WRN, XAF1, XRN1, YAF2, YBX1, YME1L1, YPEL3, YPEL5, YTHDC1, YTHDC2, YWHAB, YWHAQ, YWHAZ, YY1, ZBP1, ZBTB10, ZBTB16, ZBTB43, ZC3H15, ZC3H7A, ZC3H7B, ZC3HAV1, ZCCHC2, ZCCHC7, ZEB1, ZEB2, ZFAND5, ZFP36, ZFP36L2, ZFP91, ZFY, ZMYND8, ZNF107, ZNF207, ZNF267, ZNF281, ZNF292, ZNF326, ZNF451, ZNF639, ZNF644, ZNF75A, ZNF791, ZNF800, ZNF92, ZNFX1, ZNG1A, ZNG1E, ZNHIT1, ZNRF2

Column: mmc2.xlsx-SAVIdataset_Bcells-B_cells_2
Genes (264): ACTG1, ADAM28, ADAR, AIDA, AKIRIN2, ANAPC16, ANKRD11, ANKRD12, AP2M1, AP3B1, AREG, ARHGDIB, ARPC5L, ATF7IP, ATM, ATP5MF, B2M, BCL2A1, BIRC3, BST2, BTG1, C11orf58, C12orf75, CAPN2, CCND3, CCR7, CD19, CD24, CD37, CD38, CD69, CD74, CD79A, CD82, CD83, CFL1, CHMP1B, CHMP5, CIB1, CIMAP1B, CLEC2D, CNN2, COBLL1, COTL1, COX5A, COX7A2, CRIP1, CXCR4, CXCR5, CYBA, CYCS, DBI, DDX17, DDX21, DRAP1, DUSP1, DUSP2, DUSP5, EEF1A1, EEF1B2, EIF2AK2, EIF4A2, EIF4B, ELF1, ENSA, EPC1, EPSTI1, ERGIC3, EVL, EZR, FCRLA, FKBP1A, FNBP1, FOXP1, FXYD5, GMFG, GNAI2, GNLY, GPR183, GTF3A, H1-10, H1-2, H2AC6, H3-3B, HBA1, HBA2, HBB, HELZ2, HERC5, HLA-B, HLA-DOB, HLA-DQA2, HLA-DQB1, HLA-DRB1, HLA-DRB5, HMGB2, HMGN1, HMGN2, HRK, HSH2D, ID3, IFI35, IFI44, IFI44L, IFI6, IFIT2, IFIT3, IFITM1, IFITM2, IL2RG, ING3, IQGAP1, IRF7, IRF8, IRF9, ISCU, ISG15, ISG20, ITM2B, ITM2C, JCHAIN, JUN, KIAA1143, KLF6, LAP3, LGALS9, LITAF, LSM3, LSM7, LUC7L3, LY6E, LYZ, MAPK1IP1L, MCUB, MED30, MIDN, MRPL54, MRPS18B, MT-ATP6, MT-CO1, MT-CO2, MT-CO3, MT-CYB, MT-ND1, MT-ND3, MT-ND4, MT-ND5, MX1, MX2, MYADM, MYC, MYL12A, MYL6, MYO1C, MZB1, NCF1, NDUFA1, NDUFA3, NDUFB9, NEIL1, NFKBIA, NFKBID, NIBAN3, NKTR, NT5C3A, OAS1, OAZ1, P2RX5, PAIP2, PARP9, PELI1, PFN1, PHF11, PIM1, PIM2, PLAC8, PLD4, PLEKHO1, PLPP5, PLSCR1, PMAIP1, POU2F2, PPM1K, PRDX5, PSMB9, PSME1, PSME2, PTPN6, RBCK1, RBM23, RBM39, RGS2, RHOH, RHOQ, RNASET2, RNF213, RNMT, RPGR, RPL31, RPL5, RPL7A, RPL9, RPS12, RPS26, RPS27A, RPS4Y1, RPS8, S100A8, SAMD9L, SBDS, SELENOF, SELENOK, SELL, SH3BGRL, SHFL, SHISA5, SLC25A3, SLC2A3, SMIM14, SNRPD2, SNX9, SP110, STAT1, STK17A, STX7, SUB1, SWAP70, TAGAP, TAPBP, TBCA, TCL1A, TLE1, TMEM123, TMEM243, TMEM258, TMSB10, TMSB4X, TNFAIP3, TOMM7, TP53INP1, TPD52, TPT1, TRA2A, TRA2B, TRIM22, TSC22D3, TSPAN13, TSTD1, TUBA1B, TYMP, UBB, UBE2L6, VAMP2, VPREB3, WDR74, WHAMM, WSB1, XAF1, YBX3, YPEL5, ZBP1, ZBTB7A, ZNF292, ZNF331

Column: mmc6.xlsx-DEG_Cluster5-Cluster_5
Caption: EIF2 signaling pathway, which can be associated to increased ISR23 (Figures 4F and S4D; **Table S5**)  Table S5. Differentially expressed genes lists in SAVI dataset (in monocyte subclusters), related to Figure 4
Genes (956): A1BG, AAK1, ABHD17A, ABHD2, ABHD5, ACAP2, ACSL4, ACTB, ACTG1, ADD1, ADGRE2, ADRB2, AGO1, AGRN, AGTPBP1, AHNAK, AHR, AKAP13, AKAP9, AKNA, ALDH1A1, ALDH2, ALYREF, ANKHD1, ANKRD11, ANKRD12, ANKRD28, ANKRD33B, ANKRD44, ANP32B, ANXA2R, AOAH, APBB1IP, APC, APEX1, APOBEC3A, APOL2, APOL6, AQP9, ARHGAP45, ARHGEF2, ARID1A, ARID1B, ARID3A, ARID5A, ARL4C, ARPC2, ARPC3, ARRB2, ARRDC3, ARRDC4, ASAH1, ASB8, ASH1L, ATF3, ATF4, ATF5, ATM, ATP13A3, ATP1A1, ATP2B1, ATP5F1A, ATP5MJ, ATP5PB, ATP6V0A1, ATP6V0B, ATRX, ATXN1, ATXN2L, B2M, B3GNT2, B3GNT5, B4GALT1, B4GALT5, BASP1, BAZ2B, BCL6, BCLAF1, BEX3, BICD2, BIN1, BIRC6, BLOC1S6, BNIP2, BNIP3L, BOD1L1, BORCS7, BPTF, BRCA2, BRD2, BRD7, BRI3, BTF3, BTG2, BTG3, C12orf75, C21orf91, C5AR1, C9orf72, CACUL1, CALM1, CAMKK2, CANX, CAPG, CAPZA2, CARD19, CASP4, CAT, CBX6, CCDC69, CCDC88A, CCDC88B, CCL3, CCL3L1, CCL4, CCL4L2, CCL5, CCNI, CCNY, CCT6A, CD109, CD1D, CD300E, CD300LF, CD302, CD33, CD37, CD3D, CD4, CD44, CD48, CD52, CD69, CD74, CD84, CD93, CDADC1, CDC40, CDV3, CEBPA, CEBPB, CEBPD, CELF1, CELF2, CEP170, CEP350, CERS6, CES1, CFL1, CHD4, CIAO1, CIB1, CIITA, CIRBP, CIRSR, CITED2, CLEC12A, CLEC7A, CLIP1, CLN3, CLU, CMPK2, CMTM6, CNBP, CNN2, CNOT2, COPA, COQ7, COTL1, COX6B1, COXFA4L3, CPEB4, CPPED1, CPVL, CRTAP, CSDE1, CSF1R, CSF3R, CTBS, CTDSP2, CTNNB1, CTSC, CTSS, CUX1, CXCL10, CXCL11, CXCL16, CXCL2, CXCL8, CXCR4, CXXC5, CYBA, CYBB, CYP1B1, CYTIP, DBF4, DBI, DCP2, DDX17, DDX24, DDX46, DDX5, DDX6, DDX60, DEF8, DENND3, DGKZ, DHRS7, DHX36, DHX57, DHX58, DHX9, DIAPH1, DMXL2, DNAAF1, DNAJB4, DOCK2, DPEP2, DPYD, DTX3L, DUSP1, DUSP6, EAF1, EEF1A1, EEF1B2, EEF2, EFHD2, EGR1, EHD1, EHD4, EIF1, EIF2AK2, EIF2S3, EIF3E, EIF3F, EIF3H, EIF3L, EIF3M, EIF4A1, EIF4B, EIF4G1, EIF4G2, EIF5, ELF2, ELL, EMP1, ENG, ENPP2, ENTPD1, EP300, EPB41, EPC1, EPN1, EPSTI1, ETS2, ETV3, EVI2A, EVI2B, EVI5, FAM111A, FAM120A, FAM53C, FAM91A1, FAR1, FCAR, FCER1G, FCGR1A, FCGR2A, FCGRT, FCN1, FDX1, FGL2, FLII, FLNA, FMNL1, FNBP1, FOLR3, FOS, FOSB, FOSL2, FOXN3, FOXO3, FPR1, FTH1, FUS, FXR1, FYB1, FYN, G0S2, GAPT, GASK1B, GATAD1, GBP1, GBP4, GBP5, GCH1, GDI2, GGA1, GGNBP2, GIT2, GLIPR1, GLTP, GLUL, GNA15, GNAI2, GNAS, GNB2, GNG11, GNLY, GOLGB1, GP1BB, GPATCH2L, GPCPD1, GPR183, GPR65, GRB2, GRINA, GRK2, GRK3, GRN, GSTP1, GTF2I, H1-10, H2AC6, H3-3A, HADHA, HBEGF, HBG2, HELZ, HELZ2, HERC5, HERC6, HERPUD1, HES4, HIPK2, HK2, HLA-DMA, HLA-DMB, HLA-DPA1, HLA-DPB1, HLA-DQA1, HLA-DQA2, HLA-DQB1, HLA-DRA, HLA-DRB1, HMGB1, HMOX1, HNRNPD, HNRNPDL, HNRNPH3, HNRNPR, HOOK3, HP, HP1BP3, HSH2D, HSP90AB1, HSPA8, HSPA9, IDO1, IDS, IER3, IER5, IFI27, IFI35, IFI44, IFI44L, IFI6, IFIH1, IFIT1, IFIT2, IFIT3, IFIT5, IFITM1, IFITM2, IFITM3, IFNAR1, IFNB1, IFNE, IFNGR2, IGSF6, IL13RA1, IL1RN, IL27, IL32, IL6, INSIG1, IQGAP1, IQGAP2, IRAK3, IRF2BP2, IRF7, ISCU, ISG15, ISG20, ITCH, ITGA4, ITGAE, ITGB2, ITPR1, ITSN2, IVNS1ABP, JAK1, JAML, JDP2, JMJD1C, JUNB, JUND, JUP, KANSL1, KAT6B, KCMF1, KCNAB2, KCTD20, KDM5A, KDM6B, KIAA0232, KIF5B, KLF10, KLF11, KLF13, KLF2, KLF3, KLF4, KLHDC7B, KMT2A, KMT2E, LAP3, LAPTM5, LBR, LCP1, LCP2, LDLR, LENG8, LGALS1, LGALS3BP, LILRB4, LITAF, LMNB1, LMO2, LONRF1, LPGAT1, LPP, LRP1, LRRC25, LRRC4, LRRC58, LRRFIP1, LRRK2, LTA4H, LTB, LUC7L3, LY6E, LYSMD2, LYST, LYZ, MAFB, MAFF, MAN1A2, MAP2K6, MAP3K1, MAP3K2, MAP3K20, MAP3K3, MAP3K8, MAPRE2, MARCKSL1, MAVS, MAZ, MBD4, MBP, MCL1, MDM4, MEF2C, MEF2D, MEGF9, METRNL, MGAT1, MGAT4A, MIDN, MIS18BP1, MITF, MKLN1, MKNK2, MLXIP, MMD, MNT, MOB3A, MPEG1, MRFAP1, MSL1, MSN, MSRB1, MT-ATP6, MT-ATP8, MT-CO1, MT-CO3, MT-CYB, MT-ND1, MT-ND3, MT-ND4, MT-ND4L, MT-ND5, MT2A, MX1, MX2, MXD4, MXI1, MYCBP2, MYL12A, MYL6, MYO1F, MYO5A, MYO9B, N4BP1, NACA, NAIP, NASP, NCKAP1L, NCOA1, NCOA7, NCOR1, NCOR2, NECTIN2, NEDD4L, NEMF, NEXN, NFATC2IP, NFIA, NFIC, NFKB1, NFKBID, NFKBIZ, NIN, NINJ1, NIPBL, NKTR, NLRP1, NLRP3, NMD3, NOTCH2, NPC2, NPEPPS, NPM1, NR4A1, NR4A3, NSA2, NSD1, NT5C3A, NUCKS1, NUCLEOLIN, NUDT3, NUFIP2, NUMB, NUP58, NXT1, OAS1, OAS2, OAS3, OASL, OAZ1, OGFRL1, OSBPL11, OSM, OST4, OTUD1, P2RY13, PA2G4, PABPC1, PABPN1, PAPOLA, PARP12, PARP14, PARP8, PARP9, PATL1, PCBP2, PCF11, PCSK7, PDCD4, PDPK1, PDS5B, PECAM1, PELI1, PER1, PF4, PFN1, PGAP1, PGPEP1, PHACTR1, PHB2, PHF3, PHIP, PHKB, PIAS1, PICALM, PID1, PIK3CG, PIK3R1, PJA2, PKM, PLAC8, PLCB1, PLEKHO1, PLEKHO2, PLIN2, PLSCR1, PLXDC2, PLXNB2, PMAIP1, PML, PNISR, PNN, PNPT1, PNRC1, POLR2J3, POU2F2, PPBP, PPHLN1, PPIF, PPM1F, PPM1K, PPP1R12A, PPP1R18, PPP1R9B, PPP4R2, PRDM2, PREX1, PRKAG2, PRKAR1A, PRKAR2A, PRKCSH, PRKDC, PRMT2IP, PRNP, PRP4K, PRPF38B, PRPF40A, PRPF8, PSMA3, PSMB4, PSTPIP1, PTAFR, PTAR1, PTBP1, PTEN, PTGER4, PTGS2, PTP4A2, PTPRC, PTPRE, PTX3, PYCARD, PYGL, QKI, RAB11FIP1, RAB27A, RAB8B, RACK1, RANBP2, RAP2B, RASSF2, RASSF4, RASSF5, RB1CC1, RBBP6, RBIS, RBM25, RBM33, RBM5, RBMX, RCSD1, REL, RELT, RESF1, REST, RFLNB, RGS18, RGS2, RHOB, RHOQ, RIGI, RIN2, RIPK1, RIPOR2, RIT1, RNASE2, RNF130, RNF141, RNF145, RNF166, RNF213, RNF7, RNPEPL1, RNPS1, ROCK1, RPL10, RPL12, RPL13A, RPL15, RPL22, RPL24, RPL26, RPL27A, RPL28, RPL30, RPL31, RPL35, RPL36, RPL4, RPL5, RPL6, RPL7A, RPL9, RPLP1, RPS13, RPS15, RPS17, RPS18, RPS19, RPS23, RPS24, RPS27A, RPS3A, RPS4Y1, RPS8, RSAD2, RSF1, RSRP1, RTCB, RTF1, RXRA, S100A10, S100A12, S100A4, S100A6, S100A8, S100A9, S1PR3, SAMD4A, SAMD9, SAMD9L, SAMHD1, SAMSN1, SAR1A, SASH3, SBNO1, SCAF11, SCARB2, SDCBP, SEC11A, SEC62, SEL1L, SELL, SENP6, SEPTIN2, SEPTIN7, SERBP1, SERF2, SERP1, SERTAD2, SET, SETD2, SETX, SF1, SF3B1, SF3B2, SFPQ, SFSWAP, SGK1, SGK3, SGMS1, SH3BP2, SHFL, SHTN1, SIAH2, SIGLEC1, SIRPA, SIVA1, SLA, SLC11A1, SLC15A3, SLC1A3, SLC24A4, SLC25A3, SLC25A36, SLC25A5, SLC25A6, SLC26A11, SLC2A3, SLC35E1, SLC39A8, SLC43A2, SLC71A1, SLC7A5, SLC7A7, SMAP2, SMARCA5, SMARCC1, SMARCE1, SNN, SNRK, SNX10, SNX18, SNX27, SNX30, SOCS1, SOCS3, SORL1, SOS2, SOX4, SP3, SPARC, SPATS2L, SPECC1, SPEN, SQSTM1, SREK1, SRGN, SRP72, SRRM2, SRSF4, SRSF5, SRSF6, SRSF7, SRSF9, STAT1, STK10, STK17B, STK4, STX16, STX7, SUGP2, SULF2, SULT1A1, SUSD6, SUZ12, SYK, SYNCRIP, TACC1, TAF15, TAGAP, TAX1BP1, TBXAS1, TCEA1, TCN2, TCOF1, TENT4A, TENT5A, TGFBI, TGOLN2, THBD, THBS1, THEMIS2, TIPARP, TKT, TLE3, TLE4, TLR2, TLR4, TMEM123, TMEM14C, TMEM154, TMEM170B, TMEM176A, TMEM176B, TMEM70, TMSB10, TMSB4X, TNF, TNFAIP2, TNFAIP3, TNFAIP8, TNFRSF1B, TNFRSF21, TNFSF10, TNNT1, TNRC18, TNRC6B, TOMM20, TPD52L2, TPM3, TPR, TPT1, TRIB1, TRIM22, TRIM25, TRIM38, TRIM44, TSC22D1, TSC22D2, TTC3, TTC39C, TUBA1A, TUBB1, TXNIP, TYMP, U2SURP, UBE2M, UBE2R2, UBN1, UBXN4, UBXN7, UPP1, UQCR11, UQCRC2, USP15, USP18, USP3, USP4, USP48, USP7, UTRN, VAMP2, VASP, VCAN, VEGFA, VMP1, VPS13C, VSIR, WARS1, WASF2, WDR45B, WDR82, WNK1, XAF1, XRCC5, XRN2, YBX1, YIPF4, YPEL2, YPEL3, YTHDF3, YWHAB, YY1, ZBP1, ZBTB7A, ZC3HAV1, ZCCHC2, ZDHHC7, ZEB2, ZFAND5, ZFP36L1, ZFYVE16, ZMYM2, ZNF106, ZNF148, ZNF207, ZNF292, ZNF331, ZNF33A, ZNF385A, ZNF503, ZNF652, ZNF684, ZNFX1, ZRANB2
